Paper: PMC10690260
Gene lists read by software from the paper's tables and supplementary files (Rummagene). Names were converted to human gene symbols, whatever the organism studied; row order is not kept.

Column: media-2.xlsx-Pval_0_001_LFC_1_5-ENSEMBL
Caption: capped mRNAs were distributed between 126 downregulated and 298 upregulated genes (Fig. 2B and **Table S1**)  Table S1TeloPrime differentially expressed genes sh- vs shMETTL3 A549
Genes (397): ABCD3, ABHD17B, ABTB1, ACADSB, ACO1, ACSF3, ACTN1, ACVR1, ADD1, AGBL5, AGPS, AKR1C3, ALDH1A1, ALDH2, ALDH3A2, AMFR, ANKRD27, ANKRD29, ANXA1, ARL6IP5, ARMC6, ARMC7, ASB8, ASPH, ASPHD1, ATF1, ATP1A1, ATP6V1B2, ATP6V1E1, ATPSCKMT, B3GNT3, B4GALT4, BBS12, BCL2A1, BMPR1A, BNIP3, BSDC1, BST1, C10orf88, C1S, C1orf115, C1orf198, C4BPA, C5orf22, C6orf62, CAAP1, CALU, CAMK1D, CAND1, CAPN2, CAPNS1, CAPRIN1, CASC3, CASP2, CCDC82, CCNG1, CD164, CD38, CDC42SE2, CDCA7, CDK1, CEACAM6, CENPK, CENPT, CHAF1A, CHD9, CLDN2, CLMN, CMBL, CMPK1, CNOT4, COMMD4, COTL1, CPE, CSDE1, CTSS, CUL3, CUL4A, CXCL1, CXCL2, CXCL3, CXCL5, CYB5D2, CYP51A1, DAB2, DAZAP1, DCAF6, DCBLD2, DCK, DCTN4, DDB1, DDX46, DEK, DENND4C, DHCR24, DHRS2, DHRS7B, DHX29, DHX9, DKK1, DNAH14, DNAJC10, DNAJC12, DOK4, DROSHA, EDC3, EDN2, EEF1A1, EFNA1, EHBP1, EID1, EIF1AY, EML1, EPS8, ERGIC1, ERLEC1, ESF1, ETS2, EXOC4, EXOC6, F2, F2RL1, F2RL2, FAM107B, FAM3A, FBH1, FBXO34, FGA, FGB, FGG, FGL1, FLOT2, FTO, FUBP3, FYTTD1, GABRA5, GALC, GBE1, GBP1, GBP3, GCH1, GIPC1, GJA1, GLDC, GNG11, GOLGA7, GOLPH3, GOLT1B, GPRASP2, GRK6, GSDME, HDAC1, HDLBP, HERC4, HGD, HK1, HMG20B, HMGCS1, HNRNPU, HPS3, HSDL2, HSPA12A, HSPH1, ID1, IFITM2, IFRD2, IGFBP3, IGFBP7, IL1B, IL32, IMPDH1, ING5, INPP4B, IPO5, ITGB1, ITIH2, ITSN1, KAT14, KBTBD2, KBTBD6, KCTD10, KCTD18, KCTD9, KEAP1, KHDRBS1, KIF23, KLHDC4, KLHL20, KYNU, LCN2, LDLRAP1, LEPROTL1, LMBR1, LMCD1, LRRC40, LUC7L3, LYPLA1, MAGEA6, MAP2K3, MAP2K4, MAPK14, MBTPS1, MCCC2, MCFD2, MCPH1, ME1, METAP1, MMGT1, MMP7, MOB4, MRPL27, MSN, MT2A, MVK, MYO1E, NANP, NBR1, NEK6, NIPSNAP3B, NLN, NNMT, NOC2L, NOC3L, NOLC1, NRCAM, NRDC, NSD3, NT5E, NTN4, NUMB, ODF2, OLR1, OPA1, P2RY6, P3H2, PACSIN2, PARG, PATL1, PCNA, PDZK1, PDZK1IP1, PGAM1, PHAF1, PHGDH, PI3, PIAS3, PICALM, PLA2G4A, PMEPA1, PNKD, POFUT1, POLR1B, PPM1D, PPP1CB, PPP1R15B, PPP2R2D, PPP2R5E, PPP4R1, PPP4R3A, PRDM4, PRKAG2, PROS1, PRPF39, PRPF40A, PSAT1, PTPN4, PYCR1, RAB10, RAB3GAP2, RACK1, RAI14, RBMX, RBPMS, RCAN3, RDH14, RHOBTB1, RHPN2, RNF103, RNF11, RNF139, RNH1, RO60, RPA2, RPIA, RPL10A, RPL13A, RPL18A, RPL19, RPL27A, RPL28, RPL29, RPL37, RPL37A, RPL38, RPL41, RPL7, RPS11, RPS16, RPS21, RPS24, RPS29, RPS4Y1, RPS5, RPS6, RPS8, RRP15, RTL8B, SAA1, SEC23A, SEC23IP, SEC24A, SETD3, SF3B1, SF3B2, SGMS1, SHKBP1, SLC11A2, SLC20A2, SLC26A6, SLC29A2, SLC38A9, SLC39A6, SLC5A6, SLC7A7, SLPI, SLX9, SMC3, SNAPC3, SNX4, SPATS2L, SPTLC1, SPTSSA, SQLE, SRBD1, SRC, SRRM1, SSR3, STAM, STAMBPL1, STARD7, STAU1, STK25, STOM, STX16, SUPT16H, SWAP70, TACC2, TBK1, TCEA1, TDG, TGS1, TIMELESS, TIPARP, TLN1, TMEM135, TMEM92, TMPO, TMX1, TNFAIP6, TOMM40, TP53BP2, TRIM24, TRIM68, TSC22D1, TSN, TTC27, TTC8, TUBA1A, TWF1, TXN, TXNRD1, TYW3, UBE2S, UBL4A, UFM1, UGDH, UPK1B, USF2, USH1C, USO1, USP1, USP5, USP8, UVRAG, VCAN, VEZF1, VPS4B, VWA5A, WASHC5, WSB1, XPO4, ZC3H7A, ZFP36L1, ZMPSTE24, ZRANB1, ZSCAN25, ZWILCH

Column: media-2.xlsx-Pval_0_001_LFC_1_5-SYMBOL; media-4.xlsx-overlapp_with_top_mRNAs-mettl3_gene; media-4.xlsx-Overlap_with_cyto_capping-mettl3_genes
Caption: capped mRNAs were distributed between 126 downregulated and 298 upregulated genes (Fig. 2B and **Table S1**)  Table S1TeloPrime differentially expressed genes sh- vs shMETTL3 A549
Genes (406): ABCD3, ABHD17B, ABTB1, ACADSB, ACO1, ACSF3, ACTN1, ACVR1, ADD1, AGBL5, AGPS, AKR1C3, ALDH1A1, ALDH2, ALDH3A2, AMFR, ANKRD27, ANKRD29, ANXA1, ARL6IP5, ARMC6, ARMC7, ARMCX5-GPRASP2, ASB8, ASPH, ASPHD1, ATF1, ATP1A1, ATP6V1B2, ATP6V1E1, ATPSCKMT, B3GNT3, B4GALT4, BBS12, BCL2A1, BMPR1A, BNIP3, BSDC1, BST1, C10orf88, C1S, C1orf115, C1orf198, C4BPA, C5orf22, C6orf62, CAAP1, CALU, CAMK1D, CAND1, CAPN2, CAPNS1, CAPRIN1, CASC3, CASP2, CCDC82, CCNG1, CD164, CD38, CDC42SE2, CDCA7, CDK1, CEACAM6, CENPK, CENPT, CHAF1A, CHD9, CLDN2, CLMN, CMBL, CMPK1, CNOT4, COMMD4, COTL1, CPE, CSDE1, CTSS, CUL3, CUL4A, CXCL1, CXCL2, CXCL3, CXCL5, CYB5D2, CYP51A1, DAB2, DAZAP1, DCAF6, DCBLD2, DCK, DCTN4, DDB1, DDX46, DEK, DENND4C, DHCR24, DHRS2, DHRS7B, DHX29, DHX9, DKK1, DNAH14, DNAJC10, DNAJC12, DOK4, DROSHA, EDC3, EDN2, EEF1A1, EFNA1, EHBP1, EID1, EIF1AY, EML1, EPS8, ERGIC1, ERLEC1, ESF1, ETS2, EXOC4, EXOC6, F2, F2RL1, F2RL2, FAM107B, FAM3A, FBH1, FBXO34, FGA, FGB, FGG, FGL1, FLOT2, FTO, FUBP3, FYTTD1, GABRA5, GALC, GBE1, GBP1, GBP3, GCH1, GIPC1, GJA1, GLDC, GNG11, GOLGA7, GOLPH3, GOLT1B, GPRASP2, GRK6, GSDME, HDAC1, HDLBP, HERC4, HGD, HK1, HMG20B, HMGCS1, HNRNPU, HPS3, HSDL2, HSPA12A, HSPH1, ID1, IFITM2, IFRD2, IGFBP3, IGFBP7, IL1B, IL32, IMPDH1, ING5, INPP4B, IPO5, ITGB1, ITIH2, ITSN1, KAT14, KBTBD2, KBTBD6, KCTD10, KCTD18, KCTD9, KEAP1, KHDRBS1, KIF23, KLHDC4, KLHL20, KYNU, LCN2, LDLRAP1, LEPROTL1, LMBR1, LMCD1, LOC102723728, LRRC40, LUC7L3, LYPLA1, MAGEA6, MAP2K3, MAP2K4, MAPK14, MBTPS1, MCCC2, MCFD2, MCPH1, ME1, METAP1, MMGT1, MMP7, MOB4, MRPL27, MSN, MT-ATP6, MT-CO1, MT-CO2, MT-CO3, MT-ND4, MT-ND5, MT2A, MVK, MYO1E, NANP, NBR1, NEK6, NIPSNAP3B, NLN, NNMT, NOC2L, NOC3L, NOLC1, NOMO2, NRCAM, NRDC, NSD3, NT5E, NTN4, NUMB, ODF2, OLR1, OPA1, P2RY6, P3H2, PACSIN2, PARG, PATL1, PCNA, PDZK1, PDZK1IP1, PGAM1, PHAF1, PHGDH, PI3, PIAS3, PICALM, PLA2G4A, PMEPA1, PNKD, POFUT1, POLR1B, PPM1D, PPP1CB, PPP1R15B, PPP2R2D, PPP2R5E, PPP4R1, PPP4R3A, PRDM4, PRKAG2, PROS1, PRPF39, PRPF40A, PSAT1, PTPN4, PYCR1, RAB10, RAB3GAP2, RACK1, RAI14, RBMX, RBPMS, RCAN3, RDH14, RHOBTB1, RHPN2, RNF103, RNF11, RNF139, RNH1, RO60, RPA2, RPIA, RPL10A, RPL13A, RPL18A, RPL19, RPL27A, RPL28, RPL29, RPL37, RPL37A, RPL38, RPL41, RPL7, RPS11, RPS16, RPS21, RPS24, RPS29, RPS4Y1, RPS5, RPS6, RPS8, RRP15, RTL8B, SAA1, SEC23A, SEC23IP, SEC24A, SETD3, SF3B1, SF3B2, SGMS1, SHKBP1, SLC11A2, SLC20A2, SLC26A6, SLC29A2, SLC38A9, SLC39A6, SLC5A6, SLC7A7, SLPI, SLX9, SMC3, SNAPC3, SNX4, SPATS2L, SPTLC1, SPTSSA, SQLE, SRBD1, SRC, SRRM1, SSR3, STAM, STAMBPL1, STARD7, STAU1, STK25, STOM, STX16, SUPT16H, SWAP70, TACC2, TBK1, TCEA1, TDG, TGS1, TIMELESS, TIPARP, TLN1, TMEM135, TMEM92, TMPO, TMX1, TNFAIP6, TOMM40, TP53BP2, TRIM24, TRIM68, TSC22D1, TSN, TTC27, TTC8, TUBA1A, TWF1, TXN, TXNRD1, TYW3, UBE2S, UBL4A, UFM1, UGDH, UPK1B, USF2, USH1C, USO1, USP1, USP5, USP8, UVRAG, VCAN, VEZF1, VPS4B, VWA5A, WASHC5, WSB1, XPO4, ZC3H7A, ZFP36L1, ZMPSTE24, ZRANB1, ZSCAN25, ZWILCH

Column: media-4.xlsx-overlapp_with_top_mRNAs-top_gene
Caption: a significant overlap of 21 genes between the two lists (Fig. 2C top and **Table S3**)  Table S3Gene overlap between TOP mRNAs and cytoplasmic capped mRNAs with differentially expressed genes
Genes (302): ACOT7, ADISSP, AHCY, AIP, ALDOA, AP2S1, APEX1, APRT, ATF4, ATP5F1A, ATP5F1D, ATP5F1E, ATP5MC2, ATP5ME, ATP5MF, ATP5MG, ATP5MJ, ATP5PO, ATP6V1F, AURKAIP1, BBLN, BCL2L12, BTF3, C12orf57, C19orf33, C19orf53, C1QBP, CAMLG, CCNB1IP1, CCNB2, CDK7, CHCHD10, CHCHD2, CLTA, COMMD6, COPE, COX4I1, COX5A, COX5B, COX6B1, COX6C, COX7A2, COX7A2L, COX7B, COX7C, COX8A, COXFA4, CRTAP, CUTA, DAP3, DDOST, DPH5, DPP7, EBPL, ECI1, EDF1, EEF1A1, EEF1A2, EEF1B2, EEF1D, EEF2, EIF2D, EIF3D, EIF3E, EIF3F, EIF3G, EIF3H, EIF3I, EIF3K, EIF3L, EIF3M, EIF6, ELOB, ERGIC3, ERP29, ESD, ETHE1, FAM174C, FAU, FBL, FIBP, FIS1, FXYD5, GAMT, GAPDH, GMPR2, GPX1, GPX4, GRAMD1A, GSTP1, H2AC25, HAX1, HCFC1R1, HIGD2A, HINT1, HMGA1, IGFBP6, IL18, IMPDH2, KRTCAP3, LAMTOR4, LDHB, LGALS1, LSM2, LSM3, LTA4H, MAP2K2, MDH2, MEA1, MICA, MMADHC, MND1, MPST, MRPL10, MRPL11, MRPL12, MRPL45, MRPL51, MRPS15, MRPS21, MT1E, MYG1, MYL6, MYL6B, MZT2A, MZT2B, NACA, NAP1L1, NDUFA1, NDUFAF8, NDUFB11, NDUFB4, NDUFB9, NDUFS3, NDUFS4, NDUFS5, NDUFS6, NHP2, NIPSNAP1, NOP53, NOPCHAP1, NPC2, NPM3, NT5C3B, NTAQ1, OST4, OXA1L, PAFAH1B3, PDLIM1, PDZD11, PFDN5, PHB2, PHPT1, PLP2, POLR1D, POLR2I, PPA1, PRDX5, PRKCSH, PROCR, PSMA5, PSMB4, PSMB5, PSMB7, PSMC3, PSMD8, PSME1, PTRHD1, RAB25, RAC2, RACK1, RGS10, ROMO1, RPL10, RPL10A, RPL11, RPL12, RPL13, RPL13A, RPL14, RPL15, RPL18, RPL18A, RPL19, RPL21, RPL22, RPL22L1, RPL23, RPL23A, RPL24, RPL26, RPL27, RPL27A, RPL28, RPL29, RPL3, RPL30, RPL31, RPL32, RPL34, RPL35, RPL35A, RPL36, RPL36AL, RPL37, RPL37A, RPL38, RPL39, RPL4, RPL41, RPL5, RPL6, RPL7, RPL7A, RPL8, RPL9, RPLP0, RPLP1, RPLP2, RPS10, RPS11, RPS12, RPS13, RPS14, RPS15, RPS15A, RPS16, RPS17, RPS18, RPS19, RPS2, RPS20, RPS21, RPS23, RPS24, RPS25, RPS26, RPS27, RPS27A, RPS28, RPS29, RPS3, RPS3A, RPS4X, RPS5, RPS6, RPS7, RPS8, RPS9, RPSA, S100A13, S100A6, SDHB, SEC11A, SEC61B, SF3B5, SHMT2, SLC25A3, SLC25A5, SLIRP, SMIM26, SNAPC2, SNRNP25, SNRPA, SNRPD2, SNRPE, SNRPF, SSNA1, SSR2, SSR4, SUMF2, TAF10, TBCA, TIMM10, TIMM13, TIMP1, TMEM14C, TMEM219, TMEM258, TMSB10, TOMM20, TOMM22, TOMM7, TPT1, TRAPPC1, TRIR, TRMT112, TSPO, TUFM, TXN2, UBA52, UBL7, UBXN1, UFC1, UQCRB, UQCRH, UQCRQ, VDAC2, WDR83OS, ZDHHC12, ZNF581, ZNRD2

Column: media-4.xlsx-overlapp_with_top_mRNAs-overlap
Caption: a significant overlap of 21 genes between the two lists (Fig. 2C top and **Table S3**)  Table S3Gene overlap between TOP mRNAs and cytoplasmic capped mRNAs with differentially expressed genes
Genes (21): EEF1A1, RPL10A, RPL13A, RPL18A, RPL19, RPL27A, RPL28, RPL29, RPL37, RPL37A, RPL38, RPL41, RPL7, RPS11, RPS16, RPS21, RPS24, RPS29, RPS5, RPS6, RPS8

Column: media-4.xlsx-Overlap_with_cyto_capping-overlap
Caption: a significant overlap of 21 genes between the two lists (Fig. 2C top and **Table S3**)  Table S3Gene overlap between TOP mRNAs and cytoplasmic capped mRNAs with differentially expressed genes
Genes (141): ABCD3, ABHD17B, ACADSB, AGBL5, ALDH3A2, ANKRD27, ARMC7, ASPHD1, B3GNT3, B4GALT4, BSDC1, C6orf62, CAMK1D, CAPNS1, CCNG1, CDCA7, CDK1, CMBL, CMPK1, COTL1, CSDE1, CUL3, CUL4A, CYB5D2, DCK, DENND4C, DHRS7B, DHX9, DNAH14, EDC3, EEF1A1, EHBP1, EPS8, ERGIC1, ETS2, EXOC4, EXOC6, F2RL1, FAM107B, FAM3A, FBXO34, FLOT2, GBE1, GCH1, GIPC1, GOLGA7, GOLPH3, GOLT1B, GRK6, HERC4, HK1, HMGCS1, HNRNPU, ID1, IFITM2, IGFBP7, IL32, IMPDH1, KBTBD2, KCTD10, KCTD9, KIF23, KLHDC4, LDLRAP1, LMBR1, LRRC40, LYPLA1, ME1, MMGT1, MOB4, MRPL27, MSN, MVK, NANP, NNMT, NUMB, PARG, PATL1, PCNA, PIAS3, PICALM, PNKD, POFUT1, PPM1D, PPP1CB, PPP1R15B, PPP2R2D, PPP2R5E, PPP4R1, PPP4R3A, PRDM4, PRKAG2, PROS1, PSAT1, PYCR1, RAB10, RBMX, RCAN3, RNF103, RNH1, RPIA, RPL27A, RPL29, RPL37A, RPL41, RPS11, RPS5, RTL8B, SEC23A, SGMS1, SLC20A2, SLC26A6, SLC29A2, SLC38A9, SLC5A6, SLX9, SNX4, SPTSSA, SRBD1, SRC, STOM, SUPT16H, TBK1, TIPARP, TMEM92, TMPO, TMX1, TOMM40, TP53BP2, TRIM68, TUBA1A, TWF1, TXN, TXNRD1, UFM1, USO1, USP5, USP8, WASHC5, ZC3H7A, ZSCAN25
